Source: Rummagene, which extracts columns of genes from supplementary tables. Genes are given as human symbols even where the study used another organism, and not in the table's order.

Genes (27): HIRIP3, KIF22, TMEM219, TLCD3B, CDIPT, TBX6, ZG16, DOC2A, KCTD13, SEZ6L2, MAPK3, ASPHD1, TAOK2, PPP4C, MVP, GDPD3, YPEL3, FIMP1, INO80E, CORO1A, ALDOA, SPN, MAZ, C16orf54, PRRT2, QPRT, PAGR1
Column: pone.0088600.s010.docx-0-Genes
Caption: extended our pN/pS calculation to all genes included in the 16p11.2 deletion (Figure 3; **Table S8**)  Evolutionary analysis of all genes located within the 16p11.2 deletion.(DOCX)  Click here for additional data file

Paper: PMC3940422
